Paper: PMC3564712
Source: Rummagene, which extracts columns of genes from supplementary tables. Genes are given as human symbols even where the study used another organism, and not in the table's order.

Column: 2044-5040-2-25.nxml--Gene
Caption: performed by various groups to try to identify genes that are either downstream of PAX3-FOXO**1**  PAX3-FOXO1 target genes in ARMSABATACTCADAM10ADRA2AADRA2CALKANK2ASSASTN2BIN1BMP5C10ORF6CCND1CD9CDH3CHD7CKMCNR1COL18A1CXCR4CXCR7DCXDESDKFZP762M127DUSP4DZIP3ELA1ENC1ENO3EPHA4FGFR2FGFR4FLNBFNBP1FOXF1FOXO1GADD45AGRAFGTF3C1H19HDAC5HUMMLC2BIGF2IGFBP3IGFBP5IL4RJAKMIP2KCNN3KCNS3LRRFIP2MARCH3MCAMMEG3MN1METMTUS2MYBPHMYCNMYH8MYL1MYL4MYODMYOGNEBLNELL1NHLH1NPTX2NRCAMOLIG2PALMDPBKPCDH7PDZRN3PGBD5PHF17PIPOXPKP1PLAG1PLK2PODXLPOU4F1PPARGC1APRKAR2BPRKCAPSEN2PTHLTQDPRRASSF4RRP22RYR1RYR3SLC24A3SIX1SOX14STX11SULF1SVILTCF712TGFB1TFAP2BTIAF1TM4SF10TNFAIP3TNNC2TNNI2TNNT2TNNT3TRAM2TSC22D2UBE2G2WSCD1WVA5A
Genes (105): SLC24A3 SVIL STX11 FOXF1 COL18A1 DES RYR1 PODXL NPTX2 SULF1 ADRA2A MYL4 CNR1 JADE1 TNNT2 NEBL PRKAR2B FLNB ALK RASL10A DCX CDH3 PKP1 TRAM2 IGFBP5 TGFB1 ENC1 KCNS3 PIPOX MET RASSF4 FNBP1 CHD7 FGFR4 TFAP2B IGFBP3 MYL1 MYOD1 PDZRN3 TNNC2 BMP5 GTF3C1 KCNN3 ACTC1 CXCR4 PALMD CD9 NRCAM MN1 ACKR3 WSCD1 DUSP4 ABAT MYBPH ADRA2C SOX14 MYO18A PCDH7 TSC22D2 CELA1 ADAM10 PPARGC1A ARHGAP26 NELL1 NHLH1 FGFR2 TNNI2 ASS1 TMEM47 BIN1 MTUS2 GADD45A SIX1 TNNT3 PRKCA UBE2G2 IGF2 MCAM PLAG1 LRRFIP2 DZIP3 ANK2 EPHA4 MARCHF3 IL4R PSEN2 PBK ASTN2 QDPR PGBD5 JAKMIP2 MYCN TNFAIP3 FOXO1 OLIG2 CKM MYL11 PLK2 ENO3 MYOG POU4F1 HDAC5 CCND1 RYR3 MYH8
